Source: Rummagene, which extracts columns of genes from supplementary tables. Genes are given as human symbols even where the study used another organism, and not in the table's order.

Genes (13): CCNA2 CCNB1 CCND1 CCNE1 CDK1 CDK3 CDK5 CDK7 CDKN2A CDKN2B CDKN3 MDM2 TERT
Column: cancers-06-01570.nxml--Gene_name
Caption: find abnormalities in cell cycle control, we evaluated the expression of cell cycle-controlling genes (**Table 2**)  Expression profiles of cell-cycle-related genes in MCKH cellstelomerase reverse transcriptaseTERTcyclinsCCNA2CCNB1CCND1CCNE1cyclin-dependent kinasesCDK1CDK3CDK5CDK7cyclin-dependent kinase inhibitorsCDKN1A **CDKN2ACDKN2BCDKN3othersTP53 **MDM2RB1 **

Paper: PMC4190556
